Source: Rummagene, which extracts columns of genes from supplementary tables. Genes are given as human symbols even where the study used another organism, and not in the table's order.

Genes (6): ST8SIA2 ROM1 BRD1 GAL ZNF143 ADAR
Column: Table_1.docx-1-Breed
Caption: (DSH), Soay (SOA) and Wiltshire (WIL) (Food and Agriculture Organization, 2019). Figure 1 and **Supplementary Table 1**  Click here for additional data file

Genes (7): ZNF143 ROM1 ST8SIA2 GAL ADAR BRD1 MERTK
Column: Table_1.docx-2-Breed; Table_1.docx-5-Breed; Table_1.docx-6-Breed
Caption: (DSH), Soay (SOA) and Wiltshire (WIL) (Food and Agriculture Organization, 2019). Figure 1 and **Supplementary Table 1**  Click here for additional data file

Genes (6): ROM1 MERTK ADAR GAL ZNF143 ST8SIA2
Column: Table_1.docx-4-Breed; Table_1.docx-7-Breed; Table_1.docx-8-Breed
Caption: (DSH), Soay (SOA) and Wiltshire (WIL) (Food and Agriculture Organization, 2019). Figure 1 and **Supplementary Table 1**  Click here for additional data file

Genes (105): DCST1 EFNA1 GADD45A S100A8 S100A16 APLF HAX1 HTR1E S100A1 CKS1B CLK2 S100A12 DNAI4 IL6R GATAD2B ILF2 S100A2 CNRIP1 KRTCAP2 RNGTT SPRR3 DCST2 ORC3 SLC50A1 MIER1 SLC35D1 DEPDC1 PNO1 SLC39A1 ZNF292 GNG12 FLAD1 AKIRIN2 KCNN3 UBAP2L DPM3 PLEK FBXO48 PRR9 C1orf141 HCN3 INSL5 CNR1 ASH1L TDRD10 ETAA1 CHRNB2 UBE2Q1 EFNA4 S100A9 PBXIP1 ENTREP3 RARS2 ATP8B2 IL12RB2 DYNLT5 DIRAS3 S100A5 INTS3 JTB C1D WLS TRIM46 SRSF12 ADAR KPLCE PNRC1 RPE65 S100A6 PGLYRP3 SPACA1 KPRP SCAMP3 C6orf163 SGIP1 SERBP1 PGLYRP4 GBA1 CHTOP LENEP CREB3L4 ADAM15 S100A3 DENND4B PDE4B SLC27A3 NUP210L RAB13 S100A4 AQP10 PKLR SLC35A1 PMVK ZBTB7B MUC1 MEIS1 THBS3 IL23R SHE TPM3 CGA SNAPIN CFAP141 NPR1 SHC1
Column: Table_1.docx-10-Gene_symbol
Caption: (DSH), Soay (SOA) and Wiltshire (WIL) (Food and Agriculture Organization, 2019). Figure 1 and **Supplementary Table 1**  Click here for additional data file

Paper: PMC6792165
